Gene lists read by software from the paper's tables and supplementary files (Rummagene). Names were converted to human gene symbols, whatever the organism studied; row order is not kept.

Genes (7): MT-ATP6, MT-CO1, MT-ND1, MT-ND2, MT-ND3, MT-ND4, MT-ND5
Column: v1.xml-Table2-a

Paper: PMC6445760
